Paper: PMC12075652
Source: Rummagene, which extracts columns of genes from supplementary tables. Genes are given as human symbols even where the study used another organism, and not in the table's order.

Column: 41467_2025_59444_MOESM4_ESM.xlsx-Figure_2-Fig_2c
Genes (23): RING1, RNF114, HUWE1, HECTD1, UBR4, NEDD4L, BRAP, UBA6, TRIM33, OBI1, RNF213, MYCBP2, HECTD4, UBR5, UBR7, UBE3C, PJA2, HERC2, HECTD3, PJA1, HERC1, HERC4, UBA1
